Source: Rummagene, which extracts columns of genes from supplementary tables. Genes are given as human symbols even where the study used another organism, and not in the table's order.

Genes (10): BACH1, BACH2, BPTF, CREB1, FOXO3, GATA6, MEF2A, NFKB1, NKX3-1, YY1
Column: 1752-0509-8-36.nxml--Gene-symbol
Caption: TOM, we identified 105 genes that are 1 targets of one-or more of the **3**  Ten genes characterized as validated repressors and predicted targets of one or more of the 31 miRNAs upregulated in CEPIBACH1BACH2BPTFCREB1FOXO3GATA6MEF2ANFKB1NKX3-1YY1

Paper: PMC3987680
